Paper: PMC7202216
Source: Rummagene, which extracts columns of genes from supplementary tables. Genes are given as human symbols even where the study used another organism, and not in the table's order.

Column: EMBR-21-e48204-s009.xlsx-Dataset_EV5-Unnamed_2
Caption: cytoskeletal and motor functions, with special enrichment of microtubule‐related proteins among exclusive phosphorylation sites (**Dataset EV5**)  Dataset EV5  Click here for additional data file
Genes (41): DYNC1LI1, AMPD2, ACAA1, NFASC, USO1, IRF2BPL, EIF3J, DPYSL2, RBMX, AHNAK, H1-4, MAP1B, DDX46, RMDN3, TRIM28, PPA2, TP53BP1, NUMA1, SRRM1, MAP4, MARCKSL1, KCTD12, DCT, SAFB, RNPEP, PLEKHA5, NEFM, MAP2K2, SSR1, BCLAF1, TJP2, RBM17, CLASP2, H1-5, TRPM7, FOXK1, HNRNPM, CLCN7, BLVRA, ATP10D, TPI1

Column: EMBR-21-e48204.nxml--Antigen
Caption: ARL13BACETYLATED TUBULINBLBPCTNNB1 (β‐catenin)CTIP2Doublecortin (DCX)ECE2F‐actin (Phalloidin‐594)GAPDHGFPMAP2NANOG (clone 7F7.1)NEUNOCT4PAX6SOX2Phospho‐Histone H3 (PH3)P‐Vimentin (Ser55)SATB2SSEA1 (eBioMC‐480 [MC‐480]), Alexa Fluor 488TRA‐1‐60TUBB3
Genes (12): ECE2, GAPDH, SATB2, POU5F1, RBFOX3, TUBB3, PAX6, MAP2, FABP7, ARL13B, BCL11B, SOX2

Column: EMBR-21-e48204-s008.xlsx-Dataset_EV4-Gene_names
Caption: differentially phosphorylated protein sites from the whole‐proteome analysis between CTRL and ECE2 KO COs (**Dataset EV4**)  Dataset EV4  Click here for additional data file
Genes (279): AMPD2, CLCN7, HNRNPU, WAC, NDRG1, TAF6L, EPRS1, TPI1, CLINT1, MAX, DBN1, SEPTIN9, HUWE1, AHNAK, TPGS2, HIRIP3, PGD, HNRNPA1, AEBP2, BRD8, CIP2A, SYCE2, LIMA1, STMN1, CLASP2, MAP4, KLHDC8A, NFASC, EIF3J, PPP6R3, DBNL, BECN2, MACF1, RBM17, ARID5A, LUZP2, TIMP1, MARCKSL1, PRKRA, MYEF2, FTH1, ADD1, SMAD2, CENPT, ATG10, LUZP4, HEXD, TCOF1, CRMP1, HEATR5B, BLVRA, DNAH17, GOLGA4, MARCKS, USO1, PA2G4, SRRM2, WFDC1, PKP4, SNTB2, LRP1, SAFB, CDC42EP4, DDX42, PPM1H, MAP1B, TSGA13, NUP98, DPYSL2, CDC37, ACLY, MYH9, KCTD12, TOMM70, PXN, C10orf71, H1-4, SPMAP1, ATP10D, MEIS1, MYC, ACIN1, EIF2S2, RAVER1, LMNA, CLIC6, ZNF518B, IGF2BP1, FUT9, ANHX, DGKK, UBAP2L, CRTC1, LMOD2, PDLIM3, ARMC2, SSB, SRRT, PLEC, PGRMC1, SCLT1, CEP170, RBM25, DDI2, ZNF618, ABLIM1, SAE1, MKI67, UMPS, PGK1, FAM228A, CFL1, PSMA3, MME, ARVCF, CD37, MCM2, STRN3, TLR2, SSRP1, NCOR2, SYCP3, HDAC2, DCX, NUCKS1, HSPB1, PPA2, EVPL, TLCD2, EIF4EBP1, TJP2, XPO4, PML, PAK1, DSCAM, DCLK1, DLG3, GCC2, PRPSAP2, CDCA7, CAP1, ADGRA3, PAK2, KLC4, NXN, REC114, DOCK9, RPS6, NAV2, DLGAP4, DYNC1LI1, RBM14, FREM1, TMTC3, MAP2K2, MTMR9, CUL5, GRIN3A, FLVCR1, EIF5B, SRSF1, STAC3, CFDP1, RNPEP, TRIP11, AARSD1, PDCD5, RTN4, PRUNE1, VIM, CCDC30, YAP1, HNRNPM, IRF2BPL, CDK5RAP2, OXSR1, PWP1, H1-2, HNRNPA3, PTBP1, EIF4G1, PKN2, BCKDHA, TUBB4A, BABAM1, PTMA, FOXK1, HCFC1, SENP5, DPM1, ETFRF1, PRKAR1A, KRT222, SUGP1, GATAD2B, STK26, ARID1A, XKR6, ZC3H3, ZNF518A, MBD1, RMDN3, NEFM, PHF6, TRA2B, COPB2, TPD52L2, ACAA1, H1-5, TRA2A, SCRIB, TP53BP1, SCPEP1, CTTN, GLT8D1, CD2BP2, IGF2R, PDZD8, ZNF827, TRPM7, PCYT1A, CCDC6, YTHDC1, ATP2B4, FNBP1L, INTS10, CARHSP1, CASKIN1, CTNNB1, SLIT2, PEPD, HLF, PLEKHA5, PDE4DIP, CTNND1, DCT, NUMA1, INSR, CTNNA1, LRRC69, MYH10, ZC3HC1, THAP9, MFAP1, SEC61B, EPB41, ADD3, THRAP3, NUCLEOLIN, SEC31A, MYO18A, SSR1, TTN, DDX46, TOM1L1, RTN3, INHBB, CANX, ABI2, NPM1, EAF2, NAP1L4, TRIM28, LEMD2, SNTB1, BCLAF1, ATF2, KHDRBS1, ZC3H13, SZRD1, SYNE1, AUNIP, CD8B, TBC1D9B, CAST, OGA, MYO1C, CNN2, SRRM1

Column: EMBR-21-e48204-s003.xlsx-Table_EV2-AGR2
Caption: a classification of all downregulated proteins into the following classes (see colour code in **Table EV2**)  Table EV2  Click here for additional data file
Genes (123): CSPG4, GSN, INF2, DBT, LARP1, P3H3, FUS, P3H1, COL3A1, FLNA, SERPINH1, DPYSL3, KCTD12, CALD1, COL5A1, MAOA, TYMP, SULT1E1, FKBP10, G3BP2, SERBP1, EML4, TUBB6, CPS1, SF3B2, ARHGEF2, SNRPA1, PQBP1, PAPSS2, THYN1, FAM114A1, LMCD1, RNPS1, DCN, LUM, SUPT16H, CRTAP, SLIT3, PTK7, MSN, LGALS4, RFTN1, PYCR1, MRC2, NPM1, TP53BP1, GPX8, MME, SLIT2, GLIPR2, SOD3, MAP2, TMEM263, FBLN1, TRIP10, MVP, POSTN, MAP4, AHNAK, SPARC, TNC, TPM4, PLS3, TGM2, LGMN, CRISPLD2, PPIB, COL6A1, FLNC, COL6A3, BRWD1, HDGFL2, PXDN, BCAT1, FKBP7, PRPH, ARAP1, AKAP12, COL6A2, COL1A2, SH3BP1, HNMT, PACSIN3, CAT, SVIL, FERMT2, CTSZ, RRBP1, EZR, CRMP1, BCLAF1, DDX23, TAGLN, YBX1, TAF15, EPB41L2, SEC24D, THRAP3, IGFBP3, MCTS1, FLRT2, YLPM1, P4HA2, LMNA, PPP1R12A, ASNS, SSRP1, FKBP11, CPOX, DEK, TGFBI, SFPQ, LGALS1, P3H4, SERPINB9, CDH11, CAPG, S100A10, BAG2, CKAP4, COL1A1, HMGA2, PLOD1

Column: EMBR-21-e48204-s007.xlsx-Dataset_EV3-Gene_names
Caption: COs. Two proteins were identified as significantly downregulated upon ECE2 KO (see Fig 6C, **Dataset EV3**)  Dataset EV3  Click here for additional data file
Genes (140): LUM, TPI1, ENPP2, ANXA5, LAMA1, HNRNPAB, EEF2, CFI, HPX, H4C1, HNRNPA2B1, PDIA6, SERPINF1, PPIA, XRCC5, TSN, HSPA5, CA2, TF, MMP2, SPTAN1, PAFAH1B3, TPM4, GANAB, VCP, ISYNA1, ANXA6, SNRPD1, ALDOA, WARS1, UBA1, PDIA4, TNC, COL1A2, VCAN, VCL, COL18A1, PPP2R1A, LAMC1, NID2, MAN1A1, GSTP1, RPLP2, CAT, CLU, DAG1, COL3A1, COL6A1, CST3, HSPA8, HNRNPK, TTR, POSTN, P4HB, HSPA4, COL6A2, NUCLEOLIN, PDIA3, ACTN4, TARS1, DHX15, CLSTN1, MDH2, DCN, NPM1, MYH9, PAFAH1B2, PRDX2, HSPD1, CFL1, ENO1, LGALS3BP, DPYSL2, AFP, ALDH1A1, LAMB1, GSN, PEBP1, PGLS, FN1, LDHB, CLTC, CRABP1, GAPDH, COL1A1, CPE, MACROH2A1, CKB, RBP1, FASN, HSP90B1, VASN, IPO5, SERPINA1, FABP1, ATP5F1B, FBLN1, PRDX6, GGH, COL15A1, PGK1, FSCN1, PKM, ITIH4, CFB, ACTN1, CALR, QPRT, FMOD, SERPINH1, GFM2, HSP90AB1, LDHA, COL5A1, ANXA1, KPNB1, HNRNPA3, AHCY, FABP5, EMILIN1, PRKDC, TKT, PLTP, TUBB, PSMB3, HSPG2, PSTK, ALDH2, CAND1, PTBP1, COL6A3, EZR, A2M, TGFBI, SPARC, CCT5, HNRNPU, VPS13B, PAICS, PFN1
